Paper: PMC11936803
Source: Rummagene, which extracts columns of genes from supplementary tables. Genes are given as human symbols even where the study used another organism, and not in the table's order.

Column: Image3.pdf-0-celltype; Image3.pdf-0-celltyp
Genes (7): C9, C4A, C5, C3, C7, C2, C6
